Paper: PMC6547646
Source: Rummagene, which extracts columns of genes from supplementary tables. Genes are given as human symbols even where the study used another organism, and not in the table's order.

Column: 41598_2019_Article_44491.nxml--TF_gene_name
Caption: For 9 of the **2**  Correlation analysis between CTFR activity and gene expression levelsBCL11ACEBPACREB1FLI1GATA1GATA2GATA3LEF1MEF2CMEIS1NFKB1PAX5POU2F1POU2F2RELARELBSPI1TAL1TBX21TCF7
Genes (20): BCL11A, CEBPA, CREB1, FLI1, GATA1, GATA2, GATA3, LEF1, MEF2C, MEIS1, NFKB1, PAX5, POU2F1, POU2F2, RELA, RELB, SPI1, TAL1, TBX21, TCF7
